Paper: PMC3011854
Source: Rummagene, which extracts columns of genes from supplementary tables. Genes are given as human symbols even where the study used another organism, and not in the table's order.

Column: 1471-2164-11-639-S1.XLS-Foglio1-Sample
Caption: were used to call CNVs in this cross-species aCGH experiment. CNVs were reported using **1**  Additional file 1List of CNVs identified in the analysed goats. The Excel file reports the chromosome, the nucleotides position of the CNV start and end (referred to the Btau_4.0 genome assembly), the size of the CNV in bp, the number of valid probes in the CNV (additional probes are included in CNV considering the position between two contiguous regions without 0.175 log2 value; see Methods for the definition of CNV), log2 mean of the probes in the CNV (see Methods), the type of CNV (gain/loss), the goat sample (C = Camosciata delle Alpi; G = Girgentana; MG = Murciano-Granadina; S = Saanaen; numbers after the breed symbols indicate the different animals used in the aCGH experiment), and the goat breed  Click here for file
Genes (6): C2 PSMD1 BAG6 MUC7 PRB3 MUC5B
